Paper: PMC9578707 (part 5 of 11)
Gene lists read by software from the paper's tables and supplementary files (Rummagene). Names were converted to human gene symbols, whatever the organism studied; row order is not kept.

Column: elife-81398-fig2-data4.xlsx-S0015-A2-Symbol; elife-81398-fig2-data4.xlsx-S0029-A2-Symbol; elife-81398-fig2-data4.xlsx-S0045-A2-Symbol; elife-81398-fig2-data4.xlsx-S0061-A2-Symbol; elife-81398-fig2-data4.xlsx-S0064-A2-Symbol; and 2 more
Genes (1433): AASDH, ABCA13, ABCC11, ABCG2, ABHD1, ABHD16A, ABHD3, ACER3, ACKR2, ACKR3, ACKR4, ACKR5, ADGRA1, ADGRA2, ADGRA3, ADGRB1, ADGRB2, ADGRB3, ADGRD1, ADGRD2, ADGRE1, ADGRE2, ADGRE3, ADGRF1, ADGRF3, ADGRF4, ADGRF5, ADGRG1, ADGRG2, ADGRG3, ADGRG4, ADGRG5, ADGRG6, ADGRG7, ADGRL1, ADGRL2, ADGRL3, ADGRL4, ADGRV1, ADIPOR1, ADIPOR2, ADORA1, ADORA2A, ADORA2B, ADORA3, ADRA1A, ADRA1B, ADRA1D, ADRA2A, ADRA2B, ADRA2C, ADRB1, ADRB2, ADRB3, ADTRP, AGTR2, AGTRAP, AIG1, ALDH16A1, ALOX5AP, AMFR, ANO10, ANO3, ANO4, ANO5, ANO7, ANO8, APH1A, APH1B, APLNR, APOL1, APOL2, APOL6, APOLD1, ARSF, ARSH, ARSL, ASTN1, ASTN2, ATRAID, ATRN, ATRNL1, AUP1, AVPR1A, BDKRB1, BDKRB2, BEST3, BEST4, BFAR, BMPR2, BRI3, BRI3BP, BRS3, BSCL2, BTN2A2, C3AR1, C5AR1, C5AR2, CALCR, CALHM5, CASD1, CATSPERQ, CCDC51, CCKAR, CCKBR, CCR1, CCR10, CCR2, CCR3, CCR4, CCR5, CCR6, CCR7, CCR8, CCR9, CCRL2, CD151, CD19, CD200, CD34, CD36, CD37, CD47, CD53, CD63, CD81, CD82, CD9, CDAN1, CDH11, CELSR1, CELSR2, CELSR3, CKLF, CKLF-CMTM1, CLEC7A, CLPTM1, CLPTM1L, CLRN1, CLRN2, CLRN3, CMKLR1, CMKLR2, CMTM1, CMTM2, CMTM3, CMTM4, CMTM5, CMTM6, CMTM7, CMTM8, CNIH1, CNIH2, CNIH3, CNIH4, CNR1, CNR2, CRHR1, CRHR2, CTAGE1, CWH43, CX3CR1, CXCR1, CXCR2, CXCR3, CXCR4, CXCR5, CXCR6, CYSLTR1, CYSLTR2, DAPL1, DCST1, DCST2, DCSTAMP, DDR1, DENND4B, DENND4C, DENND5A, DENND5B, DERL2, DERL3, DIP2A, DIP2C, DISP1, DISP2, DISP3, DMAC1, DNAJC13, DNAJC14, DNAJC22, DNAJC25, DPY19L1, DPY19L2, DPY19L3, DPY19L4, DRD1, DRD2, DRD3, DRD4, DRD5, DSEL, DUOXA1, DUOXA2, EDNRA, EDNRB, EMP1, EMP2, EMP3, ENDOD1, ENTREP2, ENTREP3, EPHA1, EPHA3, EPHA4, EPHA5, EPHA8, EPHB2, EPHB6, EPSTI1, ERVFRD-1, ERVV-2, ESYT1, EVI5, EVI5L, F2R, F2RL1, F2RL2, F2RL3, FAABTP, FAIM2, FAM234B, FFAR1, FFAR2, FFAR3, FFAR4, FITM1, FITM2, FMR1NB, FPR1, FPR2, FPR3, FSHR, FZD1, FZD10, FZD2, FZD3, FZD4, FZD5, FZD6, FZD7, FZD8, FZD9, GABBR1, GABBR2, GABRA1, GABRA2, GABRA3, GABRA4, GABRA5, GABRA6, GABRB1, GABRB2, GABRB3, GABRD, GABRE, GABRG1, GABRG2, GABRG3, GABRP, GABRQ, GABRR1, GABRR2, GABRR3, GALR1, GALR2, GALR3, GCGR, GDAP1, GDAP1L1, GHITM, GHRHR, GHSR, GIPR, GLP1R, GLP2R, GNRHR, GPBAR1, GPER1, GPHRA, GPHRB, GPM6A, GPM6B, GPR101, GPR107, GPR108, GPR119, GPR12, GPR132, GPR135, GPR137, GPR137B, GPR137C, GPR139, GPR141, GPR142, GPR143, GPR146, GPR148, GPR149, GPR15, GPR150, GPR151, GPR152, GPR153, GPR155, GPR156, GPR157, GPR158, GPR160, GPR161, GPR162, GPR17, GPR171, GPR173, GPR174, GPR176, GPR179, GPR18, GPR180, GPR183, GPR19, GPR20, GPR21, GPR22, GPR25, GPR26, GPR27, GPR3, GPR31, GPR32, GPR33, GPR34, GPR35, GPR37, GPR37L1, GPR39, GPR4, GPR45, GPR50, GPR52, GPR55, GPR6, GPR61, GPR62, GPR63, GPR65, GPR68, GPR75, GPR78, GPR82, GPR83, GPR84, GPR85, GPR87, GPR88, GPRC5A, GPRC5B, GPRC5C, GPRC5D, GPRC6A, GRM1, GRPR, GSG1L, HCAR1, HCAR2, HCAR3, HCRTR1, HCRTR2, HEATR5A, HEPACAM2, HEPH, HHAT, HHATL, HIGD1A, HIGD1B, HIGD1C, HIGD2A, HLA-F, HRH1, HRH2, HRH3, HRH4, HTR1A, HTR1B, HTR1D, HTR1E, HTR1F, HTR2A, HTR2B, HTR2C, HTR3A, HTR3B, HTR3C, HTR3E, HTR4, HTR5A, HTR6, HTR7, HTT, IFI27, IFITM1, IFITM10, IFITM2, IFITM3, IFITM5, IFNAR2, IGSF1, IL23R, IL9R, INSIG1, INSIG2, INTS1, INTS14, ITPR2, ITPR3, ITPRIPL1, JAGN1, JKAMP, KIAA1549, KIDINS220, KIR2DL4, KISS1R, KLB, KNCN, LBR, LDAF1, LEMD2, LEMD3, LEPR, LEPROT, LEPROTL1, LETMD1, LGR4, LGR5, LGR6, LHCGR, LHFPL1, LHFPL2, LHFPL3, LHFPL4, LHFPL6, LHFPL7, LILRB1, LIM2, LMBR1, LMBR1L, LPAR1, LPAR2, LPAR3, LPAR5, LPAR6, LRRC37B, LRRC55, LSR, LTB4R, LTB4R2, LYSET, MADD, MAL, MAL2, MALL, MARVELD1, MARVELD2, MAS1, MAS1L, MC1R, MC2R, MC3R, MC4R, MC5R, MCHR1, MCHR2, MCTP1, MCTP2, MED24, MFSD1, MFSD11, MFSD12, MFSD2B, MFSD6, MIA3, MIMS2, MIP, MLNR, MOG, MOSPD1, MOSPD3, MPDU1, MRGPRD, MRGPRE, MRGPRF, MRGPRG, MRGPRX1, MRGPRX2, MRGPRX3, MRGPRX4, MS4A1, MS4A12, MS4A13, MS4A14, MS4A15, MS4A18, MS4A2, MS4A3, MS4A4A, MS4A4E, MS4A5, MS4A6A, MS4A6E, MS4A7, MS4A8, MTNR1A, MTNR1B, MYADM, MYADML2, MYMK, NAA25, NALF1, NALF2, NAT14, NCAM2, NCKAP1, NCKAP1L, NCKIPSD, NDC1, NEMP1, NEMP2, NINJ1, NINJ2, NKG7, NKPD1, NMBR, NMUR1, NMUR2, NPBWR1, NPBWR2, NPC1L1, NPFFR1, NPFFR2, NPSR1, NPY1R, NPY2R, NPY4R, NPY5R, NRG3, NRSN1, NRSN2, NTSR1, NTSR2, OCIAD1, OCLN, OCSTAMP, OPN1MW, OPN1MW2, OPN1SW, OPN3, OPN5, OPRD1, OPRK1, OPRL1, OPRM1, OR10A2, OR10A3, OR10A4, OR10A5, OR10A6, OR10A7, OR10AD1, OR10AG1, OR10C1, OR10G2, OR10G3, OR10G4, OR10G7, OR10G8, OR10G9, OR10H1, OR10H2, OR10H3, OR10H4, OR10J1, OR10J5, OR10K1, OR10K2, OR10P1, OR10Q1, OR10R2, OR10S1, OR10T2, OR10V1, OR10W1, OR10X1, OR10Z1, OR11A1, OR11G2, OR11H4, OR11H6, OR11L1, OR12D2, OR12D3, OR13A1, OR13C2, OR13C3, OR13C4, OR13C5, OR13C8, OR13C9, OR13D1, OR13F1, OR13G1, OR13H1, OR13J1, OR14A16, OR14C36, OR14I1, OR14J1, OR1A1, OR1A2, OR1B1, OR1C1, OR1D2, OR1D5, OR1E1, OR1E2, OR1F1, OR1G1, OR1I1, OR1J1, OR1J2, OR1J4, OR1K1, OR1L1, OR1L3, OR1L4, OR1L6, OR1L8, OR1N1, OR1N2, OR1Q1, OR1S1, OR1S2, OR2A1, OR2A12, OR2A14, OR2A2, OR2A25, OR2A42, OR2A5, OR2AE1, OR2AG1, OR2AG2, OR2AP1, OR2AT4, OR2B11, OR2B3, OR2B6, OR2C3, OR2D2, OR2D3, OR2F1, OR2F2, OR2G2, OR2G3, OR2G6, OR2H1, OR2H2, OR2J2, OR2J3, OR2K2, OR2L13, OR2L2, OR2L3, OR2L5, OR2L8, OR2M2, OR2M3, OR2M4, OR2M5, OR2M7, OR2S2, OR2T1, OR2T10, OR2T11, OR2T12, OR2T2, OR2T27, OR2T29, OR2T3, OR2T33, OR2T34, OR2T35, OR2T4, OR2T5, OR2T6, OR2T8, OR2V1, OR2V2, OR2W1, OR2W3, OR2Y1, OR2Z1, OR3A1, OR3A2, OR3A3, OR4A15, OR4A16, OR4A47, OR4A5, OR4B1, OR4C11, OR4C12, OR4C13, OR4C15, OR4C16, OR4C3, OR4C46, OR4C6, OR4D1, OR4D10, OR4D11, OR4D2, OR4D5, OR4D6, OR4D9, OR4E2, OR4F15, OR4F17, OR4F5, OR4F6, OR4K1, OR4K13, OR4K14, OR4K15, OR4K17, OR4K2, OR4K5, OR4L1, OR4M1, OR4M2, OR4N2, OR4N4, OR4N5, OR4P4, OR4Q3, OR4S1, OR4S2, OR4X1, OR4X2, OR51A2, OR51A4, OR51A7, OR51B2, OR51B4, OR51B5, OR51B6, OR51D1, OR51E1, OR51E2, OR51F1, OR51F2, OR51G1, OR51G2, OR51I1, OR51I2, OR51L1, OR51M1, OR51Q1, OR51S1, OR51T1, OR51V1, OR52A1, OR52A5, OR52B2, OR52B4, OR52B6, OR52D1, OR52E2, OR52E4, OR52E6, OR52E8, OR52H1, OR52I1, OR52I2, OR52J3, OR52K1, OR52K2, OR52L1, OR52M1, OR52N1, OR52N2, OR52N4, OR52N5, OR52R1, OR52W1, OR56A1, OR56A3, OR56A4, OR56A5, OR56B1, OR56B4, OR5A1, OR5A2, OR5AC2, OR5AK2, OR5AN1, OR5AP2, OR5AR1, OR5AS1, OR5AU1, OR5B12, OR5B17, OR5B2, OR5B21, OR5B3, OR5C1, OR5D13, OR5D14, OR5D16, OR5D18, OR5F1, OR5H1, OR5H14, OR5H15, OR5H2, OR5H6, OR5I1, OR5J2, OR5K1, OR5K2, OR5K3, OR5K4, OR5L1, OR5L2, OR5M1, OR5M10, OR5M11, OR5M3, OR5M8, OR5M9, OR5P2, OR5P3, OR5T1, OR5T2, OR5T3, OR5V1, OR5W2, OR6A2, OR6B1, OR6B2, OR6B3, OR6C1, OR6C2, OR6C3, OR6C4, OR6C6, OR6C68, OR6C70, OR6C74, OR6C75, OR6C76, OR6F1, OR6K2, OR6K3, OR6K6, OR6M1, OR6N1, OR6N2, OR6P1, OR6Q1, OR6S1, OR6T1, OR6V1, OR6X1, OR6Y1, OR7A10, OR7A17, OR7A5, OR7C1, OR7C2, OR7D2, OR7D4, OR7E24, OR7G2, OR8A1, OR8B12, OR8B2, OR8B3, OR8B4, OR8B8, OR8D1, OR8D2, OR8D4, OR8G1, OR8G5, OR8H1, OR8H2, OR8H3, OR8I2, OR8J1, OR8J3, OR8K1, OR8K3, OR8K5, OR8S1, OR8U1, OR8U3, OR9A2, OR9A4, OR9G1, OR9G4, OR9I1, OR9K2, OR9Q1, OR9Q2, OTOP1, OTOP2, OTOP3, OXER1, OXGR1, OXTR, P2RY1, P2RY10, P2RY11, P2RY12, P2RY13, P2RY14, P2RY2, P2RY4, P2RY6, P2RY8, PACC1, PAQR3, PAQR4, PAQR5, PAQR6, PAQR7, PAQR8, PAQR9, PARVB, PCDH11Y, PCDH20, PCDHA10, PCDHA9, PCDHGA9, PCDHGC3, PCNX1, PCNX2, PCNX3, PCNX4, PDPN, PEDS1, PEDS1-UBE2V1, PERP, PGAP4, PGAP6, PHLDB2, PKD1, PKD2L2, PKDREJ, PLLP, PLPP1, PLPP2, PLPP4, PLPP5, PLPP6, PLPP7, PMP22, POLR1E, POPDC1, POPDC2, POPDC3, PPAN-P2RY11, PRAF2, PREB, PRLHR, PROKR1, PROKR2, PROM1, PROM2, PRPH2, PRRT1, PRRT2, PRRT3, PRRT4, PSEN1, PSEN2, PSENEN, PTAFR, PTCH1, PTCH2, PTCHD1, PTCHD3, PTCHD4, PTCRA, PTGDR, PTGDR2, PTGER1, PTGER2, PTGER3, PTGER4, PTGFR, PTGIR, PTH1R, PTH2R, PTPRO, QRFPR, RABAC1, REEP2, REEP3, REEP4, REEP5, REEP6, RETREG2, RETREG3, RGR, RNF103, RNF121, RNF130, RNF139, RNF145, RNF170, RNF175, RNF182, RNF185, RNF186, RNF19A, RNF19B, RNF213, RNF215, RNF217, RNF26, RNF5, RNFT1, RNFT2, ROM1, RRH, RXFP1, RXFP2, RXFP3, RXFP4, RYR3, S1PR2, S1PR3, S1PR4, S1PR5, SACM1L, SAMD8, SCTR, SEL1L3, SELENOP, SERINC1, SERINC2, SERINC3, SERINC4, SERINC5, SEZ6, SLC33A2, SLC35D4, SLC49A3, SLC49A4, SLC60A1, SLC60A2, SLC61A1, SLC66A2, SLC66A3, SLC67A2, SLC71A1, SLC71A2, SLC75A1, SLC9D1, SMG5, SMIM7, SMO, SPAG4, SPAG9, SPNS3, SSPN, SSTR1, SSTR2, SSTR3, SSTR4, SSTR5, ST7, ST7L, STARD3, STARD3NL, STIMATE, STIMATE-MUSTN1, STING1, STX17, SUCNR1, SV2A, SV2B, SV2C, SVOP, SVOPL, SYNDIG1, SYNDIG1L, SYNGR1, SYNGR2, SYNGR3, SYNGR4, SYNPR, SYPL1, SYPL2, SYS1, SYVN1, TAAR1, TAAR2, TAAR5, TAAR6, TAAR8, TAAR9, TACR1, TACR2, TACR3, TAOK2, TAPT1, TAS1R1, TAS1R2, TAS1R3, TAS2R1, TAS2R10, TAS2R13, TAS2R14, TAS2R16, TAS2R19, TAS2R20, TAS2R3, TAS2R30, TAS2R31, TAS2R38, TAS2R39, TAS2R4, TAS2R40, TAS2R41, TAS2R42, TAS2R43, TAS2R46, TAS2R5, TAS2R50, TAS2R60, TAS2R7, TAS2R8, TAS2R9, TBC1D19, TBC1D20, TBC1D32, TBC1D8, TBXA2R, TCIRG1, TEDDM1, TEX2, TEX261, TEX28, TIGIT, TLCD1, TLCD2, TLCD3A, TLCD4, TLCD4-RWDD3, TLCD5, TLR9, TM2D1, TM2D2, TM2D3, TM4SF1, TM4SF18, TM4SF19, TM4SF20, TM4SF4, TM4SF5, TM6SF1, TM6SF2, TM7SF3, TM9SF1, TM9SF3, TMBIM1, TMCC1, TMCC2, TMCC3, TMCO1, TMCO4, TMEFF2, TMEM100, TMEM101, TMEM106C, TMEM107, TMEM109, TMEM114, TMEM115, TMEM116, TMEM117, TMEM120A, TMEM120B, TMEM121, TMEM121B, TMEM125, TMEM126B, TMEM127, TMEM128, TMEM129, TMEM131, TMEM134, TMEM135, TMEM138, TMEM140, TMEM141, TMEM144, TMEM145, TMEM147, TMEM14A, TMEM14B, TMEM14C, TMEM150A, TMEM150B, TMEM150C, TMEM151A, TMEM151B, TMEM156, TMEM160, TMEM161A, TMEM161B, TMEM164, TMEM167B, TMEM168, TMEM169, TMEM17, TMEM170A, TMEM170B, TMEM171, TMEM174, TMEM175, TMEM176A, TMEM176B, TMEM177, TMEM178B, TMEM179, TMEM179B, TMEM18, TMEM181, TMEM182, TMEM184A, TMEM184B, TMEM184C, TMEM185A, TMEM185B, TMEM186, TMEM187, TMEM196, TMEM198, TMEM200A, TMEM200B, TMEM200C, TMEM201, TMEM202, TMEM203, TMEM204, TMEM205, TMEM209, TMEM212, TMEM214, TMEM215, TMEM216, TMEM217, TMEM218, TMEM219, TMEM220, TMEM221, TMEM222, TMEM223, TMEM225, TMEM229A, TMEM229B, TMEM230, TMEM232, TMEM233, TMEM235, TMEM236, TMEM237, TMEM238, TMEM239, TMEM242, TMEM244, TMEM245, TMEM247, TMEM248, TMEM253, TMEM254, TMEM255A, TMEM255B, TMEM256, TMEM258, TMEM259, TMEM26, TMEM260, TMEM270, TMEM278, TMEM31, TMEM33, TMEM35A, TMEM35B, TMEM37, TMEM38A, TMEM38B, TMEM39A, TMEM39B, TMEM40, TMEM41A, TMEM41B, TMEM42, TMEM43, TMEM44, TMEM45A, TMEM45B, TMEM47, TMEM50A, TMEM50B, TMEM54, TMEM60, TMEM62, TMEM63A, TMEM63C, TMEM65, TMEM67, TMEM68, TMEM69, TMEM70, TMEM71, TMEM72, TMEM74, TMEM74B, TMEM79, TMEM80, TMEM82, TMEM86A, TMEM87A, TMEM87B, TMEM88, TMEM91, TMEM94, TMEM97, TMPPE, TMTC1, TMTC2, TMTC3, TMTC4, TMUB1, TMUB2, TMX2, TNFRSF10A, TNFRSF10D, TP53I11, TPRA1, TRAM1, TRAM1L1, TRAM2, TRARG1, TSC1, TSHR, TSPAN1, TSPAN10, TSPAN11, TSPAN12, TSPAN13, TSPAN14, TSPAN15, TSPAN16, TSPAN17, TSPAN18, TSPAN19, TSPAN2, TSPAN3, TSPAN31, TSPAN32, TSPAN33, TSPAN4, TSPAN5, TSPAN6, TSPAN7, TSPAN8, TSPAN9, TTC39A, TTC39B, TTC39C, TTYH3, TVP23C-CDRT4, UMOD, UNC50, UNC93A, UNC93B1, UPK1A, UPK1B, UTS2R, VANGL1, VANGL2, VEZT, VIPR1, VIPR2, VMA12, VMP1, VN1R1, VN1R4, VTCN1, WLS, WNT2B, XCR1, XKR4, XKR5, XKR6, XKR7, XKR8, XKR9, XPR1, YIF1A, YIF1B, YIPF1, YIPF2, YIPF4, YIPF5, YIPF6, YIPF7, ZFTRAF1

Column: elife-81398-fig2-data4.xlsx-S0027-A2-Symbol
Genes (1429): AASDH, ABCA13, ABCC11, ABCG2, ABHD1, ABHD16A, ABHD3, ACER3, ACKR2, ACKR3, ACKR4, ACKR5, ADGRA1, ADGRA2, ADGRA3, ADGRB1, ADGRB2, ADGRB3, ADGRD1, ADGRD2, ADGRE1, ADGRE2, ADGRE3, ADGRF1, ADGRF3, ADGRF4, ADGRF5, ADGRG1, ADGRG2, ADGRG3, ADGRG4, ADGRG5, ADGRG6, ADGRG7, ADGRL1, ADGRL2, ADGRL3, ADGRL4, ADGRV1, ADIPOR1, ADIPOR2, ADORA1, ADORA2A, ADORA2B, ADORA3, ADRA1A, ADRA1B, ADRA1D, ADRA2A, ADRA2B, ADRA2C, ADRB1, ADRB2, ADRB3, ADTRP, AGTR2, AGTRAP, AIG1, ALDH16A1, ALOX5AP, AMFR, ANO10, ANO3, ANO4, ANO5, ANO7, ANO8, APH1A, APH1B, APLNR, APOL1, APOL2, APOL6, APOLD1, ARSF, ARSH, ARSL, ASTN1, ASTN2, ATRAID, ATRN, ATRNL1, AUP1, AVPR1A, BDKRB1, BDKRB2, BEST3, BEST4, BFAR, BMPR2, BRI3, BRI3BP, BRS3, BSCL2, BTN2A2, C3AR1, C5AR1, C5AR2, CALCR, CALHM5, CASD1, CATSPERQ, CCDC51, CCKAR, CCKBR, CCR1, CCR10, CCR2, CCR3, CCR4, CCR5, CCR6, CCR7, CCR8, CCR9, CCRL2, CD151, CD19, CD200, CD34, CD36, CD37, CD47, CD53, CD63, CD81, CD82, CD9, CDAN1, CDH11, CELSR1, CELSR2, CELSR3, CKLF, CKLF-CMTM1, CLEC7A, CLPTM1, CLPTM1L, CLRN1, CLRN2, CLRN3, CMKLR1, CMKLR2, CMTM1, CMTM2, CMTM3, CMTM4, CMTM5, CMTM6, CMTM7, CMTM8, CNIH1, CNIH2, CNIH3, CNIH4, CNR1, CNR2, CRHR1, CRHR2, CTAGE1, CWH43, CX3CR1, CXCR1, CXCR2, CXCR3, CXCR4, CXCR5, CXCR6, CYSLTR1, CYSLTR2, DAPL1, DCST1, DCST2, DCSTAMP, DDR1, DENND4B, DENND4C, DENND5A, DENND5B, DERL2, DERL3, DIP2A, DIP2C, DISP1, DISP2, DISP3, DMAC1, DNAJC13, DNAJC14, DNAJC22, DNAJC25, DPY19L1, DPY19L2, DPY19L3, DPY19L4, DRD1, DRD2, DRD3, DRD4, DRD5, DSEL, DUOXA1, DUOXA2, EDNRA, EDNRB, EMP1, EMP2, EMP3, ENDOD1, ENTREP2, ENTREP3, EPHA1, EPHA3, EPHA4, EPHA5, EPHA8, EPHB2, EPHB6, EPSTI1, ERVFRD-1, ERVV-2, ESYT1, EVI5, EVI5L, F2R, F2RL1, F2RL2, F2RL3, FAABTP, FAIM2, FAM234B, FFAR1, FFAR2, FFAR3, FFAR4, FITM1, FITM2, FMR1NB, FPR1, FPR2, FPR3, FSHR, FZD1, FZD10, FZD2, FZD3, FZD4, FZD5, FZD6, FZD7, FZD8, FZD9, GABBR1, GABBR2, GABRA1, GABRA2, GABRA3, GABRA4, GABRA5, GABRA6, GABRB1, GABRB2, GABRB3, GABRD, GABRE, GABRG1, GABRG2, GABRG3, GABRP, GABRQ, GABRR1, GABRR2, GABRR3, GALR1, GALR2, GALR3, GCGR, GDAP1, GDAP1L1, GHITM, GHRHR, GHSR, GIPR, GLP1R, GLP2R, GNRHR, GPBAR1, GPER1, GPHRA, GPHRB, GPM6A, GPM6B, GPR101, GPR107, GPR108, GPR119, GPR12, GPR132, GPR135, GPR137, GPR137B, GPR137C, GPR139, GPR141, GPR142, GPR143, GPR146, GPR148, GPR149, GPR15, GPR150, GPR151, GPR152, GPR153, GPR155, GPR156, GPR157, GPR158, GPR160, GPR161, GPR162, GPR17, GPR171, GPR173, GPR176, GPR179, GPR18, GPR180, GPR183, GPR19, GPR20, GPR21, GPR22, GPR25, GPR26, GPR27, GPR3, GPR31, GPR32, GPR33, GPR34, GPR35, GPR37, GPR37L1, GPR39, GPR4, GPR45, GPR50, GPR52, GPR55, GPR6, GPR61, GPR62, GPR63, GPR65, GPR68, GPR75, GPR78, GPR82, GPR83, GPR84, GPR85, GPR87, GPR88, GPRC5A, GPRC5B, GPRC5C, GPRC5D, GPRC6A, GRM1, GRPR, GSG1L, HCAR1, HCAR2, HCAR3, HCRTR1, HCRTR2, HEATR5A, HEPACAM2, HEPH, HHAT, HHATL, HIGD1A, HIGD1B, HIGD1C, HIGD2A, HLA-F, HRH1, HRH2, HRH3, HRH4, HTR1A, HTR1B, HTR1D, HTR1E, HTR1F, HTR2A, HTR2B, HTR2C, HTR3A, HTR3B, HTR3C, HTR3E, HTR4, HTR5A, HTR6, HTR7, HTT, IFI27, IFITM1, IFITM10, IFITM2, IFITM3, IFITM5, IFNAR2, IGSF1, IL23R, IL9R, INSIG1, INSIG2, INTS1, INTS14, ITPR2, ITPR3, ITPRIPL1, JAGN1, JKAMP, KIAA1549, KIDINS220, KIR2DL4, KISS1R, KLB, KNCN, LBR, LDAF1, LEMD2, LEMD3, LEPR, LEPROT, LEPROTL1, LETMD1, LGR4, LGR5, LGR6, LHCGR, LHFPL1, LHFPL2, LHFPL3, LHFPL4, LHFPL6, LHFPL7, LILRB1, LIM2, LMBR1, LMBR1L, LPAR1, LPAR2, LPAR3, LPAR5, LPAR6, LRRC37B, LRRC55, LSR, LTB4R, LTB4R2, LYSET, MADD, MAL, MAL2, MALL, MARVELD1, MARVELD2, MAS1, MAS1L, MC1R, MC2R, MC3R, MC4R, MC5R, MCHR1, MCHR2, MCTP1, MCTP2, MED24, MFSD1, MFSD11, MFSD12, MFSD2B, MFSD6, MIA3, MIMS2, MIP, MLNR, MOG, MOSPD1, MOSPD3, MPDU1, MRGPRD, MRGPRE, MRGPRF, MRGPRG, MRGPRX1, MRGPRX2, MRGPRX3, MRGPRX4, MS4A1, MS4A12, MS4A13, MS4A14, MS4A15, MS4A18, MS4A2, MS4A3, MS4A4A, MS4A4E, MS4A5, MS4A6A, MS4A6E, MS4A7, MS4A8, MTNR1A, MTNR1B, MYADM, MYADML2, MYMK, NAA25, NALF1, NALF2, NAT14, NCAM2, NCKAP1, NCKAP1L, NCKIPSD, NDC1, NEMP1, NEMP2, NINJ1, NINJ2, NKG7, NKPD1, NMBR, NMUR1, NMUR2, NPBWR1, NPBWR2, NPC1L1, NPFFR1, NPFFR2, NPSR1, NPY1R, NPY2R, NPY4R, NPY5R, NRG3, NRSN1, NRSN2, NTSR1, NTSR2, OCIAD1, OCLN, OCSTAMP, OPN1MW, OPN1MW2, OPN1SW, OPN3, OPN5, OPRD1, OPRK1, OPRL1, OPRM1, OR10A2, OR10A3, OR10A4, OR10A5, OR10A6, OR10A7, OR10AD1, OR10AG1, OR10C1, OR10G2, OR10G3, OR10G4, OR10G7, OR10G8, OR10G9, OR10H1, OR10H2, OR10H3, OR10H4, OR10J1, OR10J5, OR10K1, OR10K2, OR10P1, OR10Q1, OR10R2, OR10S1, OR10T2, OR10V1, OR10W1, OR10X1, OR10Z1, OR11A1, OR11G2, OR11H4, OR11H6, OR11L1, OR12D2, OR12D3, OR13A1, OR13C2, OR13C3, OR13C4, OR13C5, OR13C8, OR13C9, OR13D1, OR13F1, OR13G1, OR13H1, OR13J1, OR14A16, OR14C36, OR14I1, OR14J1, OR1A1, OR1A2, OR1B1, OR1C1, OR1D2, OR1D5, OR1E1, OR1E2, OR1F1, OR1G1, OR1I1, OR1J1, OR1J2, OR1J4, OR1K1, OR1L1, OR1L3, OR1L4, OR1L8, OR1N1, OR1N2, OR1Q1, OR1S1, OR1S2, OR2A1, OR2A12, OR2A14, OR2A2, OR2A25, OR2A42, OR2A5, OR2AE1, OR2AG1, OR2AG2, OR2AP1, OR2AT4, OR2B11, OR2B3, OR2B6, OR2C3, OR2D2, OR2D3, OR2F1, OR2F2, OR2G2, OR2G3, OR2G6, OR2H1, OR2H2, OR2J2, OR2J3, OR2K2, OR2L13, OR2L2, OR2L3, OR2L5, OR2L8, OR2M2, OR2M3, OR2M4, OR2M5, OR2M7, OR2S2, OR2T1, OR2T10, OR2T11, OR2T12, OR2T2, OR2T27, OR2T29, OR2T3, OR2T33, OR2T34, OR2T35, OR2T4, OR2T5, OR2T6, OR2T8, OR2V1, OR2V2, OR2W1, OR2W3, OR2Y1, OR2Z1, OR3A1, OR3A2, OR3A3, OR4A15, OR4A16, OR4A47, OR4A5, OR4B1, OR4C11, OR4C12, OR4C13, OR4C15, OR4C16, OR4C3, OR4C46, OR4C6, OR4D1, OR4D10, OR4D11, OR4D2, OR4D5, OR4D6, OR4D9, OR4E2, OR4F15, OR4F17, OR4F5, OR4F6, OR4K1, OR4K13, OR4K14, OR4K15, OR4K17, OR4K2, OR4K5, OR4M1, OR4M2, OR4N2, OR4N4, OR4N5, OR4P4, OR4Q3, OR4S1, OR4S2, OR4X1, OR4X2, OR51A2, OR51A4, OR51A7, OR51B2, OR51B4, OR51B5, OR51B6, OR51D1, OR51E1, OR51E2, OR51F1, OR51F2, OR51G1, OR51G2, OR51I1, OR51I2, OR51L1, OR51M1, OR51Q1, OR51S1, OR51T1, OR51V1, OR52A1, OR52A5, OR52B2, OR52B4, OR52B6, OR52D1, OR52E2, OR52E4, OR52E6, OR52E8, OR52H1, OR52I1, OR52I2, OR52J3, OR52K1, OR52K2, OR52L1, OR52M1, OR52N1, OR52N2, OR52N4, OR52N5, OR52R1, OR52W1, OR56A1, OR56A3, OR56A4, OR56A5, OR56B1, OR56B4, OR5A1, OR5A2, OR5AC2, OR5AK2, OR5AN1, OR5AP2, OR5AR1, OR5AS1, OR5AU1, OR5B12, OR5B17, OR5B2, OR5B21, OR5B3, OR5C1, OR5D13, OR5D14, OR5D16, OR5D18, OR5F1, OR5H1, OR5H14, OR5H15, OR5H2, OR5H6, OR5I1, OR5J2, OR5K1, OR5K2, OR5K3, OR5K4, OR5L1, OR5L2, OR5M1, OR5M10, OR5M11, OR5M3, OR5M8, OR5M9, OR5P2, OR5P3, OR5T1, OR5T2, OR5T3, OR5V1, OR5W2, OR6A2, OR6B1, OR6B2, OR6B3, OR6C1, OR6C2, OR6C3, OR6C4, OR6C6, OR6C68, OR6C70, OR6C74, OR6C75, OR6C76, OR6F1, OR6K2, OR6K3, OR6K6, OR6M1, OR6N1, OR6N2, OR6P1, OR6Q1, OR6S1, OR6T1, OR6V1, OR6X1, OR6Y1, OR7A10, OR7A17, OR7A5, OR7C1, OR7C2, OR7D2, OR7D4, OR7E24, OR7G2, OR8A1, OR8B12, OR8B2, OR8B3, OR8B4, OR8B8, OR8D1, OR8D2, OR8D4, OR8G1, OR8G5, OR8H1, OR8H2, OR8H3, OR8I2, OR8J1, OR8J3, OR8K1, OR8K3, OR8K5, OR8S1, OR8U1, OR8U3, OR9A2, OR9A4, OR9G1, OR9G4, OR9I1, OR9K2, OR9Q1, OR9Q2, OTOP1, OTOP2, OTOP3, OXER1, OXGR1, OXTR, P2RY1, P2RY10, P2RY11, P2RY12, P2RY13, P2RY14, P2RY2, P2RY4, P2RY6, P2RY8, PACC1, PAQR3, PAQR4, PAQR5, PAQR6, PAQR7, PAQR8, PAQR9, PARVB, PCDH11Y, PCDH20, PCDHA10, PCDHA9, PCDHGA9, PCDHGC3, PCNX1, PCNX2, PCNX3, PCNX4, PDPN, PEDS1, PEDS1-UBE2V1, PERP, PGAP4, PGAP6, PHLDB2, PKD1, PKD2L2, PKDREJ, PLLP, PLPP1, PLPP2, PLPP4, PLPP5, PLPP6, PLPP7, PMP22, POLR1E, POPDC1, POPDC2, POPDC3, PPAN-P2RY11, PRAF2, PREB, PRLHR, PROKR1, PROKR2, PROM1, PROM2, PRPH2, PRRT1, PRRT2, PRRT3, PRRT4, PSEN1, PSEN2, PSENEN, PTAFR, PTCH1, PTCH2, PTCHD1, PTCHD3, PTCHD4, PTCRA, PTGDR, PTGDR2, PTGER1, PTGER2, PTGER3, PTGER4, PTGFR, PTGIR, PTH1R, PTH2R, PTPRO, QRFPR, RABAC1, REEP2, REEP3, REEP4, REEP5, REEP6, RETREG2, RETREG3, RGR, RNF103, RNF121, RNF130, RNF139, RNF145, RNF170, RNF175, RNF182, RNF185, RNF186, RNF19A, RNF19B, RNF213, RNF215, RNF217, RNF26, RNF5, RNFT1, RNFT2, ROM1, RRH, RXFP1, RXFP2, RXFP3, RXFP4, RYR3, S1PR2, S1PR3, S1PR4, S1PR5, SACM1L, SAMD8, SCTR, SEL1L3, SELENOP, SERINC1, SERINC2, SERINC3, SERINC4, SERINC5, SEZ6, SLC33A2, SLC35D4, SLC49A3, SLC49A4, SLC60A1, SLC60A2, SLC61A1, SLC66A2, SLC66A3, SLC67A2, SLC71A1, SLC71A2, SLC75A1, SLC9D1, SMG5, SMIM7, SMO, SPAG4, SPAG9, SPNS3, SSPN, SSTR1, SSTR2, SSTR3, SSTR4, SSTR5, ST7, ST7L, STARD3, STARD3NL, STIMATE, STIMATE-MUSTN1, STING1, STX17, SUCNR1, SV2A, SV2B, SV2C, SVOP, SVOPL, SYNDIG1, SYNDIG1L, SYNGR1, SYNGR2, SYNGR3, SYNGR4, SYNPR, SYPL1, SYPL2, SYS1, SYVN1, TAAR1, TAAR2, TAAR5, TAAR6, TAAR8, TAAR9, TACR1, TACR2, TACR3, TAOK2, TAPT1, TAS1R1, TAS1R2, TAS1R3, TAS2R1, TAS2R10, TAS2R13, TAS2R14, TAS2R16, TAS2R19, TAS2R20, TAS2R3, TAS2R30, TAS2R31, TAS2R38, TAS2R39, TAS2R4, TAS2R40, TAS2R41, TAS2R42, TAS2R43, TAS2R46, TAS2R5, TAS2R50, TAS2R60, TAS2R7, TAS2R8, TAS2R9, TBC1D19, TBC1D20, TBC1D32, TBC1D8, TBXA2R, TCIRG1, TEDDM1, TEX2, TEX261, TEX28, TIGIT, TLCD1, TLCD2, TLCD3A, TLCD4, TLCD4-RWDD3, TLCD5, TLR9, TM2D1, TM2D2, TM2D3, TM4SF1, TM4SF18, TM4SF19, TM4SF20, TM4SF4, TM4SF5, TM6SF1, TM6SF2, TM7SF3, TM9SF1, TM9SF3, TMBIM1, TMCC1, TMCC2, TMCC3, TMCO1, TMCO4, TMEFF2, TMEM100, TMEM101, TMEM106C, TMEM107, TMEM109, TMEM114, TMEM115, TMEM116, TMEM117, TMEM120A, TMEM120B, TMEM121, TMEM121B, TMEM125, TMEM126B, TMEM127, TMEM128, TMEM129, TMEM131, TMEM134, TMEM135, TMEM138, TMEM140, TMEM141, TMEM144, TMEM145, TMEM147, TMEM14A, TMEM14B, TMEM150A, TMEM150B, TMEM150C, TMEM151A, TMEM151B, TMEM156, TMEM160, TMEM161A, TMEM161B, TMEM164, TMEM167B, TMEM168, TMEM169, TMEM17, TMEM170A, TMEM170B, TMEM171, TMEM174, TMEM175, TMEM176A, TMEM176B, TMEM177, TMEM178B, TMEM179, TMEM179B, TMEM18, TMEM181, TMEM182, TMEM184A, TMEM184B, TMEM184C, TMEM185A, TMEM185B, TMEM186, TMEM187, TMEM196, TMEM198, TMEM200A, TMEM200B, TMEM200C, TMEM201, TMEM202, TMEM203, TMEM204, TMEM205, TMEM209, TMEM212, TMEM214, TMEM215, TMEM216, TMEM217, TMEM218, TMEM219, TMEM220, TMEM221, TMEM222, TMEM223, TMEM225, TMEM229A, TMEM229B, TMEM230, TMEM232, TMEM233, TMEM235, TMEM236, TMEM237, TMEM238, TMEM239, TMEM242, TMEM244, TMEM245, TMEM247, TMEM248, TMEM253, TMEM254, TMEM255A, TMEM255B, TMEM256, TMEM258, TMEM259, TMEM26, TMEM260, TMEM270, TMEM278, TMEM31, TMEM33, TMEM35A, TMEM35B, TMEM37, TMEM38A, TMEM38B, TMEM39A, TMEM39B, TMEM40, TMEM41A, TMEM41B, TMEM42, TMEM43, TMEM44, TMEM45A, TMEM45B, TMEM47, TMEM50A, TMEM50B, TMEM54, TMEM60, TMEM62, TMEM63A, TMEM63C, TMEM65, TMEM67, TMEM68, TMEM69, TMEM70, TMEM71, TMEM72, TMEM74, TMEM74B, TMEM79, TMEM80, TMEM82, TMEM86A, TMEM87A, TMEM87B, TMEM88, TMEM91, TMEM94, TMEM97, TMPPE, TMTC1, TMTC2, TMTC3, TMTC4, TMUB1, TMUB2, TMX2, TNFRSF10A, TNFRSF10D, TP53I11, TPRA1, TRAM1, TRAM1L1, TRAM2, TRARG1, TSC1, TSHR, TSPAN1, TSPAN10, TSPAN11, TSPAN12, TSPAN13, TSPAN14, TSPAN15, TSPAN16, TSPAN17, TSPAN18, TSPAN19, TSPAN2, TSPAN3, TSPAN31, TSPAN32, TSPAN33, TSPAN4, TSPAN5, TSPAN6, TSPAN7, TSPAN8, TSPAN9, TTC39A, TTC39B, TTC39C, TTYH3, TVP23C-CDRT4, UMOD, UNC50, UNC93A, UNC93B1, UPK1A, UPK1B, UTS2R, VANGL1, VANGL2, VEZT, VIPR1, VIPR2, VMA12, VMP1, VN1R1, VN1R4, VTCN1, WLS, WNT2B, XCR1, XKR4, XKR5, XKR6, XKR7, XKR8, XKR9, XPR1, YIF1A, YIF1B, YIPF1, YIPF2, YIPF4, YIPF5, YIPF6, YIPF7, ZFTRAF1
